Paper: PMC3495651
Gene lists read by software from the paper's tables and supplementary files (Rummagene). Names were converted to human gene symbols, whatever the organism studied; row order is not kept.

Column: 1471-2164-13-535-S6.xls-4930547N16Rik_co-expressed_Gene-Gene_Symbol
Caption: Several un-annotated genes (Bc055324, E130303B0**6**)  Additional file 6Co-expressed genes with Bc055324 and 4930547N16Rik  Click here for file
Genes (808): AAAS AARS1 AATF ABCB6 ABCG2 ACP5 ACSL5 ACY1 ADA ADAT2 ADSL AFP AHCY AHSP AIF1 AK2 AKAP12 ALAD ALDH18A1 ALG13 ALG6 ALG8 ALYREF AMMECR1 AMPD3 ANGPTL4 ANKLE1 ANLN ANP32B ANP32E ANXA2 APAF1 APEX1 APOBEC1 APRT ARHGAP19 ARHGDIB ARL6IP6 ASF1A ASF1B ASNS ASPM ASS1 ATAD2 ATAD5 ATIC ATP10A AURKA AURKB BAG2 BANF1 BAZ1A BCAT1 BCL11A BEX1 BEX4 BID BIRC5 BLM BLVRB BRCA1 BRCA2 BRIP1 BRIX1 BUB1 BUB1B BZW2 C1QBP CAD CAMP CAP1 CASP3 CASP4 CASP8AP2 CBX5 CCDC14 CCDC18 CCDC34 CCDC77 CCNA2 CCNB1 CCNB1IP1 CCNB2 CCNE1 CCNE2 CCNF CD24 CD48 CD79B CDC20 CDC25A CDC25B CDC25C CDC34 CDC45 CDC6 CDC7 CDCA2 CDCA3 CDCA4 CDCA5 CDCA7 CDCA7L CDCA8 CDK2 CDK4 CDK6 CDKN1A CDKN2C CDKN2D CDKN3 CDR2 CDT1 CENPA CENPC CENPE CENPF CENPH CENPI CENPK CENPL CENPM CENPN CENPP CENPQ CENPT CENPU CENPV CEP135 CEP152 CEP192 CEP55 CEP57 CEP76 CHAF1B CHEK1 CHEK2 CHTF18 CIT CKAP2 CKAP2L CKS1B CKS2 CLP1 CLSPN CMTM7 CNOT9 CORO1A CPAP CRABP1 CSE1L CST7 CTH CTPS1 CTSG CXCL10 CYP51A1 DAPP1 DARS2 DBF4 DCK DCLRE1B DCPS DCTD DDX17 DDX18 DDX20 DDX21 DDX27 DDX39A DDX56 DEK DENND2C DEPDC1 DEPDC1B DEPDC7 DGCR8 DHFR DHRS13 DIS3 DKC1 DLGAP5 DNA2 DNAJC2 DNAJC9 DNMT1 DONSON DPH5 DPY30 DSCC1 DSN1 DTL DTYMK DUT DYRK3 E2F1 E2F2 E2F7 E2F8 EBI3 EBNA1BP2 ECT2 EEF1E1 EFCAB7 EHBP1L1 EIF1AD EIF2AK2 EIF2B3 EIF2S1 ELAVL1 ELOVL6 EME1 EMILIN2 EMP3 ERCC6L ERH ERI1 ERI2 ERO1A ESCO2 ESPL1 ETAA1 ETHE1 EXO1 EXOSC2 EXOSC3 EXOSC5 EXOSC8 EZH2 F2R FABP5 FADS2 FANCA FANCB FANCD2 FANCI FBL FBXO30 FBXO5 FDPS FEN1 FHOD1 FIGNL1 FMNL3 FOXM1 FRG1 FRRS1 FTSJ3 FUS FXN FZR1 GADD45A GALK1 GAR1 GART GAS2 GAS2L3 GATM GCAT GCH1 GEMIN4 GEMIN6 GEN1 GFI1 GGTA1 GINS1 GINS2 GINS3 GINS4 GJC1 GLA GLIPR1 GLIPR2 GLMN GLRX GMIP GMNN GNB1L GNL3 GOLT1B GPSM2 GRWD1 GSR GSTCD GTF2E2 GTF2F2 GTF2H4 GTPBP4 GTSE1 GYPC H2AC8 H2AX H2AZ1 H3C1 H4C9 HASPIN HAT1 HAUS1 HAUS7 HCLS1 HDAC1 HDAC6 HDDC2 HEATR1 HELB HELLS HEMGN HIRIP3 HK2 HMBS HMGA1 HMGA2 HMGB2 HMGB3 HMGCR HMGN5 HMMR HMOX1 HNRNPA1 HOOK2 HSP90AA1 HSPA14 HTRA2 HVCN1 HYLS1 IARS1 ICAM4 IDI1 IFIT2 IFRD2 IGF2BP2 IGF2BP3 IGSF6 IKBKE IL33R IMPA2 IMPDH2 INCENP INTS2 IPO5 IRAG2 IRGM ISG20 ISYNA1 JADE3 JPT1 KARS1 KBTBD8 KCNN4 KDM2B KIF11 KIF18A KIF20A KIF20B KIF22 KIF23 KIF2C KIF4A KMT5A KNL1 KNTC1 KPNA2 LANCL2 LAP3 LARP4 LARP7 LBR LCN2 LGALS1 LGALS3 LGALS9 LIG1 LIMD2 LIN54 LIN9 LMNB1 LMNB2 LRP8 LRR1 LRRC40 LRRC59 LRWD1 LSG1 LSM2 LSM3 LSM4 LSM5 LSM8 LST1 LTF LY75 LYAR MAD2L1 MAGOH MAGOHB MAP4K1 MASTL MCM10 MCM2 MCM3 MCM4 MCM5 MCM6 MCM7 MCM8 MCUB MELK MEX3B MICALL2 MIOX MIX23 MKI67 MLF1 MLKL MND1 MNS1 MOGS MPO MPZL2 MRPL12 MRTO4 MSH6 MSMO1 MST1 MTBP MTHFD1L MTHFD2 MYB MYBL1 MYBL2 MYC NAA50 NANS NAP1L1 NCAPD2 NCAPD3 NCAPG NCAPG2 NCAPH NCF4 NDC1 NDC80 NDE1 NEDD1 NEIL3 NEK2 NFE2 NHP2 NIP7 NIT2 NMD3 NME4 NME6 NMRAL1 NOC4L NOCT NOLC1 NPL NPM1 NPM3 NQO2 NR1I3 NR1I4 NRM NSD2 NSL1 NSMCE1 NSMCE2 NSUN2 NT5DC2 NUCLEOLIN NUDCD2 NUDT1 NUDT21 NUDT5 NUF2 NUP107 NUP133 NUP155 NUP160 NUP205 NUP35 NUP37 NUP43 NUP50 NUP54 NUP62 NUP85 NUP93 NUSAP1 NXT1 OAF ODC1 OIP5 ORC1 ORC2 ORC5 ORC6 PA2G4 PABPC4 PAFAH1B3 PALB2 PASK PBK PCK2 PCNA PCNT PCOLCE2 PDIA5 PDK3 PDSS1 PFAS PGLYRP1 PHF10 PHF6 PHGDH PI4K2B PIF1 PIGA PIGF PITRM1 PKMYT1 PLAC8 PLCG2 PLEK2 PLK1 PLK4 PLOD2 PLP2 PLSCR1 PMAIP1 PMF1 PML PMS1 PNO1 POC1A POLA1 POLA2 POLD1 POLD2 POLD3 POLE POLE2 POLE3 POLR1E PPA1 PPAN PPAT PPBP PPIC PPID PPIH PPIL1 PPIP5K2 PPM1G PPP1R14B PPRC1 PPWD1 PRC1 PRDX4 PRG2 PRIM1 PRIM2 PRKAR2B PRMT1 PROCR PRPS1 PRR11 PRTN3 PSAT1 PSMC3IP PSME3 PSMG1 PSMG2 PSPC1 PSPH PSRC1 PTBP1 PTER PTGR1 PTPN13 PTPN22 PTRH1 PTRH2 PUS1 PUS7 PUS7L PWP1 PWWP3B PYCR1 PYCR2 PYCR3 RACGAP1 RAD1 RAD18 RAD51 RAD51AP1 RAD51C RAD54L RAN RANBP1 RANGAP1 RANGRF RARS1 RBBP4 RBBP8 RBL1 RBM14 RBM19 RBM3 RBM38 RBMX RBMX2 RCC1 RCC2 RCL1 RCN1 RDH11 RECQL4 REEP4 REEP6 RFC1 RFC2 RFC3 RFC4 RFC5 RFWD3 RGS16 RGS19 RHAG RHD RIF1 RIPK3 RNASEH2A RNASEH2B RNASEH2C RNF125 RNF26 RPA1 RPA2 RPA3 RPF2 RPP40 RPS6KA6 RRAD RRM1 RRM2 RRP12 RRP15 RRP9 RSL1D1 RUVBL1 RUVBL2 S100A4 S100A6 S100A8 S100A9 SAP30 SASS6 SCARB1 SDAD1 SERPINA7 SERPINE1 SET SFRP2 SGO1 SGO2 SHCBP1 SHMT1 SHMT2 SIGMAR1 SKP2 SLBP SLC14A1 SLC16A1 SLC22A4 SLC25A13 SLC29A1 SLC2A1 SLC2A2 SLC2A3 SLC35D3 SLC35G1 SLC38A4 SLC43A1 SLC43A3 SLC66A3 SLC6A13 SLC7A5 SMC2 SMC4 SMCP SMOC1 SNRNP40 SNRPA1 SNRPD1 SOAT2 SPAG5 SPC24 SPC25 SPDL1 SPECC1 SPIC SPP1 SQLE SRM STAT4 STIL STMN1 SUV39H2 SYCE2 TACC3 TAF1D TAF5 TAL1 TARS1 TCF19 TDP1 TDRKH TERF1 TES TESK2 TEX9 TFDP1 TFEC TFRC TGIF1 TGIF2 THOC6 THOP1 TIMELESS TIMP1 TIPIN TK1 TMEM107 TMEM97 TMPO TNFAIP2 TNFAIP8 TONSL TOP2A TOPBP1 TP53 TPX2 TRAF3IP3 TRAIP TRIM59 TRIP13 TRMT5 TROAP TSPAN4 TTC27 TTF2 TTK TTLL12 TUBA1C TUBB TUBB4B TUBB6 TUBE1 TUBG1 TYMS UBE2C UBE2S UBE2T UBE3D UCHL3 UCHL5 UCK2 UGT1A9 UHRF1 UMPS UNG USP1 USP18 USP39 UTP18 UTP20 VARS1 VASH2 VAV1 VRK1 VRK2 WAS WDFY4 WDHD1 WDR12 WDR43 WDR46 WDR62 WDR74 WDR89 WDR90 WEE1 XPO1 XRCC5 XRCC6 YARS2 YBX3 YDJC ZBED4 ZFAND4 ZFP41 ZMYND19 ZNG1A ZNHIT3 ZRANB3 ZWILCH
